Paper: PMC7916062
Gene lists read by software from the paper's tables and supplementary files (Rummagene). Names were converted to human gene symbols, whatever the organism studied; row order is not kept.

Column: vaccines-09-00138.nxml--Unnamed_0
Caption: therapeutic benefits in cancer. There are several approaches to target innate immunity in cancer (**Table 2**)  Summary of agents in clinical developmentTLR8dTLR7/8TLR9RIG-IMDA-5STINGNLRP3Other innate immune targetsCSF-1RCD40PI3K (delta) InhibitorsClass IIa histone deacetylase inhibitorIDO inhibitorsSTAT3 inhibitors
Genes (6): CD40 CSF1R KLRK1 NLRP3 RIGI TLR9

Column: vaccines-09-00138.nxml--PRR
Genes (8): CD40 CSF1R IFIH1 NLRP3 RIGI STING1 TLR8 TLR9
